Paper: PMC9075785
Source: Rummagene, which extracts columns of genes from supplementary tables. Genes are given as human symbols even where the study used another organism, and not in the table's order.

Column: RA-009-C9RA07087G.nxml--Compd_1
Caption: shown in ESI Table S3† of all designed compounds were summarized and listed in **Table 6**  Bond dissociation energies (BDE, kJ mol−1) for the weakest bondsBOD1D2D3D4D5D6D7D8D9D10D11D12E1E2E3E4E5E6E7E8E9E10E11E12F1F2F3F4F5F6F7F8F9F10F11F12
Genes (20): F3, F7, DIO3, UBA7, ARHGEF15, F11, MAB21L3, ATP5PF, F12, F9, F2, CENPX, F8, ELSPBP1, F5, DIO2, RDX, USE1, F10, ACKR2

Column: RA-009-C9RA07087G.nxml--N_F_1
Genes (19): DIO3, F12, MAB21L3, F10, F3, ATP5PF, F2, DIO2, ACKR2, ARHGEF15, F5, F11, F8, F7, USE1, UBA7, CENPX, F9, ELSPBP1
